Paper: PMC8930263
Source: Rummagene, which extracts columns of genes from supplementary tables. Genes are given as human symbols even where the study used another organism, and not in the table's order.

Column: JO2022-5120342.nxml--Upregulated_DEMs
Caption: SOX2, EP300 (E1A binding protein P300) and ZEB1 (zinc finger E-box binding homeobox 1) (**Table 3**)  The top 10 hub genes of the markedly upregulated as well as downregulated DEMs in the PPI network in MCC rankingGene symbolMYCHIF1APTENVEGFAKRASEZH2JUNSOX2EP300ZEB1
Genes (10): CDH2, FGF2, GSK3B, HIF1A, IGF1R, KDR, MET, MTOR, SOX2, VEGFA

Column: JO2022-5120342.nxml--Unnamed_2
Genes (10): EP300, EZH2, HIF1A, JUN, KRAS, MYC, PTEN, SOX2, VEGFA, ZEB1
